Paper: PMC12781644
Source: Rummagene, which extracts columns of genes from supplementary tables. Genes are given as human symbols even where the study used another organism, and not in the table's order.

Column: 12879_2025_12241_MOESM3_ESM.docx-0-Genogroups
Genes (5): C6, C4A, C2, C3, C5
